Source: Rummagene, which extracts columns of genes from supplementary tables. Genes are given as human symbols even where the study used another organism, and not in the table's order.

Genes (127): DPYS, CBFB, HDAC11, TNFAIP3, PERP, ALK, F5, ZNF423, ENOSF1, HSPB2, RUNX1, BIRC5, CDKN1A, TYMS, RGS4, PIK3CG, SLC19A1, SLCO1B1, KAT2A, EDN1, RGS5, SLC28A3, ABCG2, SDHB, SMAD3, NR1I2, WRN, HPGD, GSTP1, MMP2, ALOX5, KLRD1, RPSA, HDAC10, ITGAL, EHMT2, TUBB2A, NCF4, NOLC1, DFFB, EZH2, SOX10, ERCC2, MUC16, H2AX, IDH1, ABCB1, POLH, E2F1, SETD4, SLC22A11, PTEN, CYP2C19, IL11, BAZ2B, ABCC1, VDR, MAD1L1, NCOA1, IL2, MPHOSPH8, RB1, AR, RAD52, FNTB, ABCC5, AFP, AKR7A2, ABCC3, CCND1, CCNA2, TGFB1, HIF1A, CDK4, CHN2, H2AC25, CYP2D6, GATA3, AMPD1, TLR4, HNRNPA1, MUTYH, TOP2B, POLK, HTT, NFE2L2, PTPRC, NF1, BMP7, CASP3, NR3C1, FLT3, BAX, FOXP3, NRP2, NOS3, NPM1, AURKA, CDC25C, VEGFA, RAC2, YES1, CASP7, ADORA2A, HEXB, TOP1, MYB, CD28, PLAU, VIM, ATM, ICAM3, DROSHA, BRCA1, CYP2C9, CBR1, BRAF, NCOA3, TOP2A, IKZF1, TFF3, RECQL, SLAMF1, CYP2A6, ZEB1, FAS, SLC31A1
Column: DataSheet3.CSV--Supplementary_Table_S3_The_correlation_between_the_anticancer_drugs_and_the_hallmark_processes_or_drug_targets
Caption: Click here for additional data file

Paper: PMC8913497
